Source: Rummagene, which extracts columns of genes from supplementary tables. Genes are given as human symbols even where the study used another organism, and not in the table's order.

Genes (49): GFRA1 IGHMBP2 BMP4 MXRA8 ITGA8 UPK1B SALL1 RARA SPRY1 HOXC11 RARB FOXC1 UPK3A EMX2 THRA OSR1 UPK2 GDNF RARG WT1 SIX2 GDF11 HOXA11 CTNNB1 SLIT2 ROBO2 GATA3 AVL9 WNT11 UPK3B LHX1 ZIC1 WNT9B FGF10 FGF7 HOXD11 SPRY2 EYA1 E2F4 NPNT RET TNRC6B FSTL1 FOXC2 PAX2 AGTR2 SIX1 UPK1A GREM1
Column: pone.0031327.s006.docx-0-gene
Caption: (out of 758) SNPs (single nucleotide polymorphisms) in 44 genes (Tables S1, S2 and **S4**)  Tagging and functional SNPs in this association study that passed our quality control criteria. (DOCX)  Click here for additional data file

Genes (44): NPNT EYA1 HOXA11 FSTL1 TGFB1 UPK3B CTNNB1 RARB HOXD11 IGHMBP2 AVL9 WNT9B SALL1 FGF7 GNB3 SLIT2 SPRY1 SIX2 WNT11 GREM1 FGF10 UPK2 THRA UPK1A PAX2 RET OSR1 EMX2 ITGA8 HOXC11 WT1 RARG UPK1B BMP4 FOXC1 GFRA1 SPRY2 GDNF RARA ROBO2 TNRC6B ZIC1 UPK3A GATA3
Column: pone.0031327.s003.docx-0-HGNC_symbol; pone.0031327.s004.docx-0-gene
Caption: we successfully genotyped 567 (out of 758) SNPs (single nucleotide polymorphisms) in 44 genes (**Tables S1**)  Genes selected for vesico-ureteral reflux association study. (DOCX)  Click here for additional data file

Genes (6): ROBO2 UPK3A GFRA1 RARB GREM1 EYA1
Column: pone.0031327.s007.docx-0-gene
Caption: and primers and an ABI 7900HT system (Applied Biosystems). Assay IDs are provided in **Table S5**  TaqMan assay IDs for SNPs genotyped in stage two (Applied Biosystems). (DOCX)  Click here for additional data file

Paper: PMC3338743
